Paper: PMC12749008
Source: Rummagene, which extracts columns of genes from supplementary tables. Genes are given as human symbols even where the study used another organism, and not in the table's order.

Column: 41419_2025_8346_MOESM1_ESM.docx-0-Antibody_name
Genes (19): APOL1, BCAR1, BCL2, BTF3L4, GAPDH, HSPA8, IFIT1, MAN2A1, MAPK8, NRBP1, PIR, PYCR1, RRM2, SLC41A3, SPC25, STX3, TGFA, TRIM24, UBE2T
